Paper: PMC11649769
Gene lists read by software from the paper's tables and supplementary files (Rummagene). Names were converted to human gene symbols, whatever the organism studied; row order is not kept.

Column: 44318_2024_295_MOESM1_ESM.xlsx-Counts-cluster
Genes (6): C6, C2, C4A, C7, C3, C5

Column: 44318_2024_295_MOESM2_ESM.xlsx-Orthologs-human_id; 44318_2024_295_MOESM2_ESM.xlsx-Orthologs-human_name
Genes (16): UBR4, VMP1, PLEKHA5, HEBP1, RAB37, RORA, BLVRB, BCDIN3D, FBXL8, PRMT2IP, MR1, METTL15, ACSS2, PEAR1, TNS1, TBC1D10C
